Gene lists read by software from the paper's tables and supplementary files (Rummagene). Names were converted to human gene symbols, whatever the organism studied; row order is not kept.

Genes (5): SH3BP4, GREM1, RTN4, BDKRB2, SPRY4
Column: cimb-44-00360.nxml--Enrichr
Caption: as well as unknown GBM subtype (U) according to the data of GBM-BioDP [54,55] (**Table 4**)  Inverse correlation of miRNA levels and their proposed mRNA targets in GBM and the significance of mRNAs and miRNAs for the patient overall survival prediction according to the data of TCGA project (GBM-BioDP). C, N, M and P denotes classical, neural, mesenchymal and proneural GBM subtypes, respectively (according Verhaak et al. [55]). U—data of unknown GBM subtype according to GBM-BioDP [54]. R2—square of Pearson’s correlation coefficient of the linear approximation of mRNA/miRNA mean expression levels. Data detailed in Figure S1, Tables S1–S3mRNACDNPEPERRFI1ETS2FLNAGREMRTN4SH3BP4

Genes (6): ERRFI1, GREM1, SH3BP4, RTN4, SPRY4, TGM2
Column: cimb-44-00360.nxml--Unnamed_3

Genes (6): ERRFI1, FLNA, SH3BP4, DNPEP, RTN4, ETS2
Column: cimb-44-00360.nxml--mRNA

Paper: PMC9688839
